Paper: PMC5228083
Gene lists read by software from the paper's tables and supplementary files (Rummagene). Names were converted to human gene symbols, whatever the organism studied; row order is not kept.

Column: etm-12-06-3979.nxml--Primer
Caption: pairs were synthesized by Sangon Biotech Co., Ltd., (Shanghai, China) and are presented in **Table I**  Primer sequencesGAPDHSENP1SENP3SENP5SUMO1SUMO2SUMO3SAE1SAE2UBC9
Genes (9): GAPDH SAE1 SENP1 SENP3 SENP5 SUMO1 SUMO2 SUMO3 UBE2I
